Paper: PMC10361780
Gene lists read by software from the paper's tables and supplementary files (Rummagene). Names were converted to human gene symbols, whatever the organism studied; row order is not kept.

Column: fonc-13-1191009.pdf-8-Gene_markers
Genes (18): CCL2, CCR7, CD163, CD19, CD2, CD3D, CD3E, CD68, CD79A, CD86, CD8A, CD8B, IL10, IRF5, KIR2DL1, KIR2DL3, MS4A4A, VSIG4

Column: fonc-13-1191009.pdf-9-Unnamed_1
Genes (25): BCL6, CCR8, CTLA4, FOXP3, GATA3, GZMB, HLA-DPA1, HLA-DPB1, HLA-DQB1, HLA-DRA, IL13, IL17A, IL21, KIR2DL4, KIR2DS4, KIR3DL1, KIR3DL2, KIR3DL3, LAG3, STAT1, STAT3, STAT4, STAT5A, STAT5B, STAT6

Column: fonc-13-1191009.pdf-10-Gene_markers
Genes (12): BCL6, CCL2, CCR7, CD79A, CEACAM8, CTLA4, GATA3, GZMB, HLA-DPB1, IL17A, KIR2DL4, STAT1
